Paper: PMC5570522
Source: Rummagene, which extracts columns of genes from supplementary tables. Genes are given as human symbols even where the study used another organism, and not in the table's order.

Column: v1.xml-Table_1-Unnamed_1
Genes (11): GCK, TRMT10A, WFS1, KCNJ11, NEUROD1, LMNA, POLD1, HNF1A, HNF1B, HNF4A, PPARG
